Source: Rummagene, which extracts columns of genes from supplementary tables. Genes are given as human symbols even where the study used another organism, and not in the table's order.

Genes (10): SPINK1, SULT2A1, NLRP3, CPE, ALDH1A1, CA2, S100A9, GAPDH, S100A8, CD36
Column: v1.xml-Table_1-Gene

Paper: PMC5500258
